Gene lists read by software from the paper's tables and supplementary files (Rummagene). Names were converted to human gene symbols, whatever the organism studied; row order is not kept.

Genes (10): ALDOB ARSA ATP7B CTNS FAH GALT MMAB OCRL PC SLC2A2
Column: v1.xml-Table_2-Gene

Paper: PMC4096079
